Paper: PMC5608896
Gene lists read by software from the paper's tables and supplementary files (Rummagene). Names were converted to human gene symbols, whatever the organism studied; row order is not kept.

Column: 41598_2017_11192_MOESM1_ESM.doc-4-Table_5_Summary_of_mutation_status_by_imaging_finding_Detection_Activation_rate; 41598_2017_11192_MOESM1_ESM.doc-5-Table_6_Association_of_mutation_status_with_Signal_Intensity_on_SSC_in_all_patients
Caption: EOA in an ROI with genomic marker status in our cancer patients (Supplementary Tables **1**)  Supplementary Material
Genes (6): EGFR, IDH1, IDH2, MGMT, PTEN, TP53
